Source: Rummagene, which extracts columns of genes from supplementary tables. Genes are given as human symbols even where the study used another organism, and not in the table's order.

Genes (20): RUNX1 PKHD1 PI4KA PTPRZ1 LRRK2 TET2 FAT1 DIS3 TRAF3 WWOX CUL4A TENT5C TP53 KRAS NRAS NOTCH1 ARID3A PRDM1 USP29 CYLD
Column: v1.xml-Table_4-Gene

Paper: PMC6603429
